Source: Rummagene, which extracts columns of genes from supplementary tables. Genes are given as human symbols even where the study used another organism, and not in the table's order.

Genes (26): ABCA3, ARSB, ATOH8, ATP1A2, ATP2C2, CEACAM6, DEFB1, DSP, EPB41L4B, EPPK1, F2RL3, FGF1, FGF13, GPR68, HCAR2, IL1R1, KISS1, MMP14, PTGES, RAB11FIP1, RAB3D, ROBO1, SEMA6B, STOM, TIE1, WNK2
Column: NIHMS2069110-supplement-1.pdf-5-NOV

Genes (244): AARD, ABAT, ABCA3, ABCC2, ACE, ACSS1, ADAMTS8, ADAP1, ADGRG2, ADORA1, ADSS1, ALOX15B, ALOX5, AMN, ANGPTL4, ANKRD23, ANKRD30BL, ANKRD33B, APOBEC2, AREG, ARHGAP30, ARL17A, ARMH4, ATAD2B, ATP2C2, BMPR1B, BOC, C11orf96, C1orf53, CAMK2B, CAMK4, CAPN9, CARMIL2, CASZ1, CCBE1, CCDC74A, CCNA1, CD22, CDKN2C, CDNF, CEBPB, CEBPD, CHI3L2, CHSY3, CILP, CLCA2, CLGN, CLUL1, CNIH2, CNKSR3, CNPY4, COL13A1, COLGALT2, CPA4, CPT1A, CREB3L3, CRISPLD1, CROT, CSPG5, CST4, CTXN1, CYP1B1, DAW1, DBP, DEPTOR, DMD, DNER, DOK6, DPP4, EBLN2, ECM1, EHF, ELFN2, ENO3, ENPP1, EPAS1, EPB41L4B, EPHB1, EREG, ERVMER34-1, EYA4, EYS, FABP5, FAM133A, FAM20C, FAM53B, FAT2, FGD4, FGF14, FKBP5, FOXC1, FREM2, FZD5, GABRA3, GFAP, GMPR, GPER1, GPR68, GRAMD1B, GSR, HMSD, HOXD8, HYCC2, IKZF2, IL36R, IL6R, IL7R, IQGAP2, ISYNA1, ITGB1BP2, ITGB2, KANK3, KCNAB2, KLF17, KLHL11, KLHL35, KLHL41, LCTL, LDB3, LEF1, LHPP, LIPH, LPXN, LRRK2, LTBP2, LYST, MAGEA6, MAOA, MAP3K5, MAPRE2, MDH1B, MKX, MPP4, MPZ, MRAS, MT-ATP6, MT-ATP8, MT-CO1, MT-CO2, MT-CO3, MT-CYB, MT-ND2, MT-ND3, MT-ND4, MT-ND4L, MT-ND5, MUC1, MUC15, MYH3, NALF1, NDC80, NDP, NDRG2, NEB, NES, NKD1, NKX3-2, NRCAM, NRGN, NTN4, OCLN, OXTR, PADI1, PAG1, PAPPA, PCDHGA10, PCDHGA6, PCSK6, PCSK9, PDGFD, PDK4, PDLIM3, PFKFB2, PI16, POU5F1, PSG5, PSIP1, PTGES, PTH1R, PTK2B, RAB11FIP1, RAB3D, RADIL, RAPSN, REEP1, RIMKLA, RNF144B, RPL36A, RUNDC3B, S100P, SDC4, SEMA6B, SERPINF1, SH2D2A, SHISA3, SHISAL1, SLC46A3, SLC7A2, SLIT2, SLITRK6, SLPI, SNED1, SOX21, SP140, SPSB1, SRGAP1, STAC3, STOM, TACR2, TACSTD2, TAS2R14, TBC1D30, TBC1D8, TCEA3, TFAP2A, TFCP2L1, TGIF2LX, THBS4, TIAM2, TINCR, TMC5, TMEM135, TMEM170A, TMEM229B, TMOD4, TNNT3, TP53AIP1, TPM1, TPM2, TREX1, TRIL, TRIM29, TTLL1, TTN, TYMS, UQCRHL, VAT1L, VAV1, YPEL4, ZFPM2, ZNF460, ZNF467, ZNF714, ZNF91
Column: NIHMS2069110-supplement-2.xlsx-Supplemental_Table1-Name

Paper: PMC12014391
